Paper: PMC5316884 (part 1 of 3)
Gene lists read by software from the paper's tables and supplementary files (Rummagene). Names were converted to human gene symbols, whatever the organism studied; row order is not kept.

Column: ncomms14433-s10.xlsx-Table_S9A-Supplementary_Data_9_H3K27me3_ChIP-seq
Caption: Supplementary Data 9H3K27me3 ChIP-seq: Atypical vs benign differentially bound H3K27me3 regions (9a). GO Term enrichment analysis for genes with increased H3K27me3 and decreased gene expression (9b)
Genes (1191): KIF21A, SLFN11, CHN1, GALNTL6, RIMKLA, COL21A1, KLRD1, SSBP3, MAX, INPP5A, DPP6, SIPA1L2, DRD5, C1QTNF2, ADGRL3, HCN4, CLIC6, CSRP2, KNL1, LACTB, ATE1, PIK3R1, ADAMTS9, SNX9, TPTE2, HAO2, MUC20, NFAM1, MB, VRK2, COL24A1, FZD1, ZBTB9, TRIM48, SCOC, NMD3, CD28, CRTAM, FERD3L, PDGFD, AKR1C3, CNIH2, DDIT4L, ESYT3, SIRPA, LRPPRC, PDIA2, PDE7B, KBTBD13, GPC1, SLC30A1, RALGAPA2, HNMT, GRID2, CDK5R1, PODXL, CXCR5, MAST2, HMGA1, ZNF283, CD5, KLF6, DLG2, TMEM182, CEMIP2, CCDC89, LOXL4, LIMCH1, ADAM19, KIF3B, STOML1, ARHGAP23, LDB2, SI, RBFOX2, ALG2, THEMIS, UGT3A2, ANO10, PCLO, KLF4, FXR1, TCF4, SLC4A1, RBX1, TPD52, POM121L12, SLC6A4, TANC2, IRAG1, DAB1, NBAS, IL6R, CLXN, TTC14, SNX32, GRK3, CDC42BPA, C4BPA, GUCY2C, ZNF226, IGSF8, LIF, SCUBE1, CLMN, PTN, HBP1, TTI1, CDH18, PLCB1, EHBP1, RUFY1, ZFPM2, FLRT3, ZNF43, CIMIP1, INHBC, TAS2R16, NR2F2, KCNC4, LDLR, RASSF9, SUSD1, GC, KIF2B, ATP6V0A4, EPHA4, ANKRD30A, MAP2K4, IGFBP5, HECW2, ZNF385B, ENTPD2, DCTD, PTPN13, PRKAG2, BMERB1, AGPAT4, KLRG1, CFAP300, ACSBG2, ANPEP, PLBD1, APOBEC4, ST6GALNAC1, SLC5A9, ZDHHC21, UBE2E2, FAR2, MAFB, ZNF222, ARHGAP20, AGR2, UTP6, CFAP20DC, COL4A4, PALMD, SPAG17, ASXL3, BTG3, EPB41L1, ADRA2B, TRPS1, CLDN24, SLC26A7, TRPC7, IER5L, FGF18, CDK14, ABCB4, TBPL2, ADAM22, MATCAP2, NARS2, SPRED1, CORO2B, PARD3B, ELF3, C8orf34, MARK1, SGPP2, ZNF438, COBL, JARID2, TPPP, POLE4, PRDM11, WDR26, GPR4, AKR1B10, ENTREP1, DISP1, MAP3K13, SNRPE, PLXNB1, RPL22L1, A4GALT, ALDOB, FBN2, KHDRBS3, CDH7, SLC16A9, CADPS2, ANKRD44, NRG1, PHF3, AMBRA1, DAB2IP, ZNF100, RASEF, ASTN2, RAB4A, TPST1, CDC27, LEKR1, FBLN2, TMEM100, MDGA2, ZNF682, LAMC2, TMEM232, CACNB2, CNBD1, NEB, INAVA, EGFLAM, IGFBP3, FUCA2, BCAR3, ROR1, DUSP23, ZNF208, SULF2, CCNL1, NEGR1, CNFN, FMO3, TGFBR2, CDH5, DCLK1, COL8A1, APP, TANK, RAB27B, CTTN, JPH2, PIAS1, ZNF423, NRXN1, CTHRC1, RAI1, PON1, ATP5PO, SACK1G, QRFPR, SLC20A1, RNF133, CAV2, AKAP19, CHODL, EPC1, SLC1A5, CSPG5, CDH2, PRKAR2B, PPP1R9A, PDZD2, MTMR3, PCDH18, CDKN3, BANF2, RGS3, KMT5C, FLRT1, DYNLRB2, TEK, DIPK1A, KIAA1217, LHFPL7, CYTIP, KCNS2, CD200, HAL, EDEM3, OLAH, MTDH, GYPC, DAPL1, BCKDHB, NFATC2, ACO1, COPS8, PAK1, NFIX, PLA2R1, DLEC1, RAD18, CCDC91, INTU, XPNPEP1, ART1, E2F3, ARHGEF3, TCAF2, GLUL, MAP7, EFCAB6, ZNF780B, NAMPT, GHR, RPS24, ZNF829, CFDP1, ANO2, NDST4, DNAH9, DMC1, SRP9, SH3GL2, C1QL1, DAD1, WWTR1, RAD54B, LY96, PXDN, GLI2, RPS6KA5, CST9L, IRAK1BP1, CCDC80, MYRIP, SMARCA2, GDAP2, TSN, C11orf24, BMPER, SMAGP, PPT1, ISM1, ZFP64, SNX27, AUTS2, ANKRD50, STON2, COL6A2, RHBDF2, COMMD9, SPTBN1, ACAA1, PRR16, CHDH, GPD1L, ADAM21, CCT8L2, FOXJ1, SLC44A1, AHCYL2, HMGCS1, TPTE, CRB2, CFI, RSPH4A, TRIM45, APOB, FRMD3, SGCD, ASCC3, INTS2, NAIP, ZNF99, AEBP2, GGCT, CST7, CLDN17, LRRTM3, C2CD4A, MME, CYB5R3, ATF7IP2, YWHAZ, RSPH9, LTBP1, SERBP1, LRRC32, CAV1, MPDZ, SCAF11, ZSCAN1, LMTK1, TEF, PRSS35, LCA5, IPO8, LRRC1, JAKMIP2, N4BP2L1, PPFIA2, AKAP7, TMEM108, GRIP1, NAALADL2, NPL, PANK3, CADM4, LIG3, FSIP2, KRT14, DUT, IPCEF1, ZNF676, BDKRB1, FOXN2, MELTF, PAPLN, TNS3, SGO1, FOXD2, ARHGAP12, TNFSF4, DHX36, PDHA2, GORAB, TRPC3, ASS1, GJA1, SPOCK3, NPAS3, SLC38A1, NR3C2, ERBB3, COL12A1, TOGARAM2, MYO1D, WNK1, CDON, ZNF626, SNAPC3, FRMD6, ABI3BP, PRKAR1B, POTEC, CTTNBP2NL, ADRB1, TPO, RSPO3, HOMER1, GXYLT1, IL27, LINGO2, ZNF107, MAGI1, PLOD2, ADAMTS5, FSTL1, CALCRL, AKNAD1, ERBB2, C12orf71, SLC28A1, SLC38A4, SCARA3, CNTN4, MYOF, DEPDC4, VCAN, TLL1, HGD, LRRFIP2, AHCY, TRIML2, KCNH5, MUC4, PDZK1, PLEKHA7, LRFN5, PDE4A, PCNX1, TXNL4B, ETNK1, ZNF716, TIPRL, B9D1, OR2C1, PM20D2, PTH2R, NDUFA12, NOL3, GYPE, MN1, FAM194C, PAPSS1, COLEC10, SSR3, PLXNA4, PHF14, CSTF2T, SCHIP1, ABHD2, TRIM32, TG, KRT80, NT5E, HSF2, TMPRSS5, LCA5L, GCOM1, TLR5, XPR1, RGS2, ACVR2B, GARIN6, PJA2, CD302, P2RY14, LRP1B, AGTPBP1, PDE7A, NAT10, ZNF599, KALRN, PTPRG, CUEDC1, FAM117B, EPHA3, BTLA, TTLL12, FEZ1, SETD7, MARCKS, FNIP1, ADAMTS12, RFX2, AACS, KLF5, MFAP5, RALGPS1, CNOT1, ANKS1B, SPRY2, TNP1, CLMP, ZAP70, CDH9, EYA1, IL21R, NEBL, CASKIN2, THBS2, SNX20, DNAH7, EHF, RIPK2, ZNF737, COL16A1, FLRT2, PTGER4, SLC34A2, DCLK2, FBXO7, ZNF385D, HDC, ADAMTSL1, STOX2, IRGC, SAXO1, MACROD2, ABHD15, KITLG, DUSP5, PRLH, PRG4, FGF10, UPP2, HS3ST1, TMEM144, FOXL1, GBE1, SLC6A9, ZNF93, TMEM185B, KCNJ2, SYNC, ITGA6, SMAD9, VLDLR, MAL2, APBA2, PLPP3, GLDN, COL15A1, PRDM6, SSPN, MBOAT2, TMEM117, CHD7, COXFA4, PDE3A, CLPB, NEO1, TGM4, LINGO4, ADAMTS15, PPCDC, PDCD1LG2, BIK, FAM180A, ATP5PF, PTGS2, GADL1, FAM91A1, PCDH7, ALDH3A1, SH3RF2, ALCAM, PLAT, TSPAN18, ACSM1, OXR1, NRIP1, DRC11, TOM1L1, IREB2, ACTL7B, POU2AF2, RECQL, CHRNA10, GAS1, GLI3, SLC44A3, RNLS, HGF, LPP, SLC16A14, RHPN2, TENT5C, RGS6, SLIT2, IL12RB1, GBA1, RPS3, PRDM5, KRT17, BCAR1, MEF2C, PLXNA1, PMFBP1, GLIPR1, SOD2, PARVA, ASPNAT, EPPK1, ACE, OMA1, UNC5C, HLF, IGSF11, CA8, UCHL5, PTPN21, ZNF558, COL5A2, TEX44, LRFN3, FARSB, ZSWIM6, ZNF708, SAV1, EGFR, RFNG, RERGL, P2RY12, IL16, EPB41, NLRC3, PRIM2, MIA2, CMTM7, CACNA2D3, DNM3, POTEA, PRSS38, PAX8, PIWIL4, MYO7B, TACC1, OPTN, ADGRG1, KHDRBS2, ADAMTS16, SCARF2, CYYR1, ADGRB2, GALNT17, HPSE, CACNG2, RUNX1, ARHGAP29, RORA, IQGAP3, RFLNB, SYPL1, NPTX1, DTWD1, DDAH1, CGNL1, CD79B, PRMT8, DNAJB13, LUZP2, CWH43, EPN3, SVOPL, INSR, UST, SLC12A2, RIPOR3, FAM110B, FHL2, SLC27A2, ELAPOR2, ABCC1, CTXN3, SOX5, KCTD12, PTGDR, CHAC2, ZNF354C, APOL3, PTPRK, TRIM14, GLIPR2, NR5A1, FERMT2, AFDN, ZNF492, ADAMTSL3, CILP2, FAM25A, PPP1R2B, SMYD3, SLC30A5, GRB10, TSGA10, AKAP9, CREB3L1, AGAP1, HINT1, GFM2, SORL1, ZFYVE26, BPNT2, CHRNB3, ABLIM1, NGF, WFIKKN2, PKN2, CTR9, SLC2A9, DGKZ, PLXNC1, EIF4H, USP50, HMGN3, PLEKHG1, BTG1, PLA2G4A, ACP5, ZNF518A, SRSF5, CGGBP1, CXCL17, POU6F2, LYVE1, CYP4X1, B3GALNT1, COL23A1, ST6GALNAC3, TNNC2, SESN3, PRELID2, C5orf58, CDC50B, CSMD3, CMA1, ZNF569, RGS8, TTC23L, CPXM2, OTUB1, ABCC4, KIF5B, OR11H4, CELF2, GBP5, TJP3, TRAF3, CCDC78, ROBO1, FSTL3, GSDMC, TMIGD1, HIKESHI, PRRC1, SGPP1, TMTC1, ALG10B, NOCT, PBX1, KRAS, PCDHB15, MCTP2, GNB4, TENT5A, KIF21B, RHOD, FAM171A1, NMI, MCM10, CES4A, ADCY3, MOGAT1, BFSP2, GABRG1, KCNB1, CCDC102B, OR8B12, GINS1, RBPMS2, SMOC1, RTN4R, CDH11, SPAG16, ABHD4, HDGFL1, ITGA11, PLEKHH3, DACT1, ADGRL2, ZNF263, SAXO5, TECTA, AXIN2, ADGRL4, LRRC3B, GAP43, ATP1A4, PDE1A, BCL6, ARL4A, IRAG2, DMXL2, MCC, ASPRV1, CIZ1, GPC6, PODNL1, ZNF608, CD2, SMTN, COL11A1, SLC8A1, UBTD2, AQP3, EVPL, ETV1, CPO, HOMER2, SYTL2, IL1RN, PLCB4, NAP1L1, QPCT, CD36, TFPI, CRBN, ABCA1, AKNA, IZUMO1R, METTL16, NCALD, LPAR1, FBXO31, SEMA3C, ERLIN2, LDLRAD3, SAMD12, NNMT, EMILIN2, AGR3, TMPRSS12, HMSD, GRHL2, MGAT4A, OR1L6, TLE3, SLC61A1, IL15, NDUFS4, OSBPL11, B4GALNT3, GPHN, PIP4K2C, RAB3GAP2, NEK2, TAFA1, ZSWIM2, MAP3K20, LRRN1, SPATA13, BPI, GRXCR1, PARD3, MYO1A, FBN1, PPP1R12A, KBTBD8, NRXN3, WWOX, KCNK5, RNF207, THSD7A, ABTB3, NUDT12, NEDD4L, BUD13, UACA, SLC16A3, PXDNL, CTNNA2, PRAG1, ARRDC3, FSCB, ARHGAP27, SLC2A11, NOX3, FEM1C, RLN3, ZNF391, DCBLD2, AMPD3, GRAMD2A, ULK4, GNAQ, SIX1, MAPK9, ID4, LRP5, RHBDL3, PRCD, PAQR5, BACH2, TRAF3IP3, TRIP12, GRHL3, CNTNAP5, FOS, PRRX1, HCN1, EEPD1, IL33, SYNE2, CDKL4, CADM1, CELSR1, NMBR, TMEM45A, ZNF746, AHCTF1, RUNDC3B, BCHE, BCL2L11, CSNK1G3, SLA, OAT, TPM1, CHMP6, FAT4, PHLDB2, TSHZ3, ZNF248, MED30, ADORA3, CHD9, C6orf132, P2RY2, STK24, MAN1A2, TJP1, MIS18BP1, ANGPTL1, AMFR, PRMT6, GLRX, ADAT2, LANCL2, ZBTB20, CTSC, SORCS2, POP1, DAND5, COL6A3, EPHA5, PNMA8B, SLC37A3, GTF2A1, RBM44, PALM, CTNNA3, SLC2A1, TLE1, EBF4, AFF3, CLDN23, PTEN, SLC16A7, LBR, UNC5D, TBX15, KCTD19, USP38, PLEKHF1, ACSL5, FBXW11, MAF, CCR6, TLCD3A, TUT7, GCNT3, PLPPR4, ATP9A, ADAM12, RIOK2, HS6ST1, PTPN23, NMNAT3, ATP5ME, MAP1LC3B2, DHCR24, SHC4, SYT12, PCDH10, CNTN3, MFSD1, CTLA4, CSNK1A1L, VWC2L, DBF4, CCNJL, MMP16, CSDC2, CXCL13, OSBPL6, NELL2, MAPK11, FRG2B, MANEA, RARB, SVIL, SCARA5, LST1, ZNF429, DNAH14, EMID1, EPHA6, STAU2, OTOL1, ZSWIM5, PRRC2B, PATL2, PHTF2, FAM20B, PKNOX2, SNTG2, NR3C1, OR52H1, OTUD7A, NFIB, DAZL, SEC16A, ARHGEF10L, NRP2, ARHGAP28, TAFA2, RAB28, CAP2, TP63, NEDD9, ZRANB1, NOVA1, ZFYVE9, ABL2, PABPC4L, IBTK, POGLUT3, KCNE4, USP2, PRL, ABLIM2, CPAMD8, GALNT12, BNC2, KCNMB2, ANGPTL2, XYLT1, TRPV3, KLF13, MBOAT1, ZNF26, PPM1N, CBLN4, CLTCL1, FAT3, TMED3, RCAN2, PARP12, PTHLH, USPL1, SFMBT2, ELF2, PTGER2, SLF1, RBM24, MAP3K14, SNTG1, GASK1B, PLAC8, EPHA7, OTOGL, DDI1, RFK, ZBTB10, CHST4, F3, AKAP12, TIPE3, GADD45A, USP25, MSI2, LRP4, LRIG1, GPR20, PDE4DIP, MYO3A, ZNHIT6, SLC1A2, C1S, ZSCAN18, IMPG2, TEX47, FIGN, SPRY1, SNED1, ARID5B, CDH1, ZFAND5, AQP10, TOX, FRY, BMP4, FOXP1, TNC, CDCP1, DBN1, ACSS3, ZFHX3, RIN2, CARD14, ENO2, RNASE8, BCAS3, DBNDD1, NT5DC3, MAJIN, ROBO4, CYP1B1, CNIH3, PLEKHG7, PIK3C3, ZDHHC17, CA12, CLIP1, CC2D1B, RPUSD4, FOXN1, LRRC7, ARHGAP42, CBLB, GABARAPL1, IRGM, DDX50, ZMYND12

Column: ncomms14433-s3.xlsx-Table_S2B-Significant_Recurrent_Mutations_detected_using_MutSig_algorithm_across_Atypical_sample_cohort
Caption: Supplementary Data 2Whole exome sequencing cohort: Mutation count for 75 blood paired whole exome sequencing data (2a). Significant recurrent mutations that are detected using MutSig algorithm across atypical sample cohort (2b) List of somatic variants detected using GATK (2c) List of somatic variants detected using MuTect+Indelocator (2d) List of somatic variants detected using Strelka (2e) Clonality rates of driver mutations in meningiomas (2f)
Genes (326): COL17A1, AOPEP, FCRL6, SLC13A3, SLC26A9, DLGAP5, ITGAX, DEUP1, DYSF, HECTD2, PDGFRA, KCNH1, SUPT16H, EPB41, BMERB1, EIF4ENIF1, TNC, HEXD, LCE4A, VAMP3, MAST2, ADAMTS6, COL11A1, SGCE, NFATC2IP, ARID2, CTRC, CCDC61, ARAP3, PTCH1, HPSE2, NPY, MACROH2A2, RB1, MAPK12, DEPDC5, EML5, TAGAP, CCL18, TP63, MRPL54, MRRF, MAP2K3, ACSL1, CCNF, UNC5A, TRIM65, ASTN1, WASHC4, DNAJB11, SMTN, MBTPS1, LNP1, SLC35D1, MTM1, SLC6A18, INPP5D, USP12, SREBF1, CPN1, MGAT3, SRARP, YBX1, TMEM144, P3H1, DAB2IP, MYH1, SYNJ2, EDIL3, SPTBN4, NEK9, XDH, CIP2A, MAGI1, CTRB1, DAAM1, GSDMA, SLC4A8, EFR3A, OR52B6, DNAAF5, ALS2CL, KIRREL1, STON1-GTF2A1L, SH2D3C, GABRD, EGLN3, LAMC2, LOXL1, WDR35, DIO1, IL12RB1, GNAI1, RPS6KL1, KASH5, EPHB2, POLK, BTBD10, TSC1, OR2AT4, SLC35D2, TXNDC5, CTSB, LDLRAD2, TEKTIP1, C5, LYPLAL1, ELOVL3, SCFD1, FLOT2, MTF2, ARPP21, ADAM8, MAMDC4, CSF2RB, COL22A1, WDR47, GIMAP5, MYOM2, NEK10, C2orf76, MCM8, RYR1, GLI3, CISH, HECTD3, OR14C36, CSMD2, ZFP69B, AGAP2, AK2, KIF17, KIF1B, ADAM11, CLK1, YEATS2, ITGB4, ARMC3, RPL3, PCBP4, PIK3R1, CHD5, HPCAL1, HACD3, FNDC11, ASB9, CELSR2, SLC2A10, RBM39, SLC12A2, FRMD7, LRP2, TM7SF3, PLEKHN1, EPPK1, ACCS, PPP2R1B, ADGRE1, TENM4, ZP4, EVPL, OR5D13, WDFY3, MED12, SLC6A5, PEAR1, PLA2G2F, CEBPE, SF3B1, ZNF25, NADK, SMG5, TGM5, ROS1, TFIP11, ATXN7L1, ZNF334, NF2, TMEM184A, ZFC3H1, B3GNT6, HIVEP3, NPM3, DOCK3, CTH, ITPR1, DCAF13, CRYBG3, CHIT1, HNF1B, APOL6, POLDIP3, RSPH3, TSEN54, FARP1, PRIM2, TUBD1, WDR3, MYO15A, SH2D5, RAPGEF4, ALAS2, PLD3, A1CF, PLA2G6, GUCY2C, IL23R, OR4S1, RASAL3, ZFP91, TFCP2L1, ACTN1, MAP3K4, POT1, WDR33, RPTOR, GPR107, SMURF2, OR4K17, SMARCC1, DPP6, MYH9, EPS15, PRICKLE2, PHF21A, CALML6, CSMD1, HELLS, BMPR2, VPS36, SVEP1, JAK2, STMN4, SV2B, SMARCB1, WDR6, VPS33B, RERE, TOR2A, RGS3, MUC21, SLC2A7, COQ4, KCNK10, DOCK10, KIF14, ZNF212, TRIOBP, RCC1, SGIP1, C10orf71, B3GNT8, STXBP5, MIA2, CDC25A, TPM4, ROCK2, CLEC12A, THOC2, NUF2, CTNNA2, ZNF395, HRG, GXYLT1, MYO1F, USP45, SEZ6L, TMIE, NRAS, NOC2L, CLCN6, PUM1, MFN1, DACH1, ESCO1, ING5, RORB, TMPRSS2, LENG8, CATSPERE, KCNMA1, VPS9D1, LYST, MEGF6, SP4, OR2T4, CEP295, COL4A6, GNPTG, ITPR2, MAP7D2, PTPRU, ACTMAP, LIG3, DNAH11, DNAH2, LRCH1, MRPL28, NDST4, HSD17B4, ZNF514, DOK7, GOLM1, YTHDC2, SP110, AREL1, SASH3, ALCAM, PLXNB2, TSC2, LRRC56, PCMT1, CLCN4, NLRP1, CBX8, HOOK1, PLB1, SLC30A5, LRRC46, PPCS, WDR82, MAP3K10, PLEKHG5, CHRNG, CIC, PTGDS

Column: ncomms14433-s3.xlsx-Table_S2C-Unnamed_8
Genes (1201): FLVCR1, RPS6KA2, KIF15, ARSA, TNS4, GPR153, AOAH, RAET1E, DLEC1, GXYLT1, GRIK3, DNMT3A, HAP1, DLGAP5, SPHKAP, DIDO1, OR2C1, AGAP2, CELSR2, GCNT2, BARD1, TSC2, P2RX2, SLC7A14, NES, ASCC2, PEAK1, ATP2B2, PLA2G2F, ERBB4, RMND1, CDX2, AREL1, KCNQ4, TSPAN10, EPHA8, CCNL1, ANXA9, HPS4, CMYA5, SERPINB6, CCDC66, GABRG3, A1CF, MYO15A, WBP1L, PAPOLB, DHX37, NCKAP1, AIRE, SEMA6C, DNMBP, KHDC1L, SIPA1L2, FNDC1, ASB3, RBBP6, SLC6A5, TNKS, ESCO1, CRYBG3, ARPP21, HEY2, KDELR3, KCNT2, HCLS1, KIF14, CYBA, SLC9C2, DNAH6, TAPBP, PLXNB2, PHF21A, LAMC2, HOXD9, SBNO2, PIWIL3, ZNF598, LRP1B, SLC2A1, ATIC, USP40, FZD1, ACAP3, XKRX, OR4L1, AP1G1, ZNF708, SPOCD1, TPR, SPATA6, NHSL3, TNFRSF11A, RASIP1, HTRA2, INAVA, SETX, WDR33, OR52B6, NOC2L, FZD8, PTPRQ, RAP1GAP, RIBC2, ARHGEF16, WDR36, STIL, HHIPL1, TEX47, FAM110D, SLC6A9, DNAH9, TAF1C, CD5L, LDLRAD2, JAK1, GORAB, HSF1, PLCZ1, CCDC116, TXLNB, ZNF142, PMF1, MTF2, FSD1, ADAM22, PLA2G4B, CELSR1, TNRC6B, DCANP1, MKNK1, AUTS2, TTF2, ORC1, ZFYVE19, PTCH2, LAD1, PZP, PCSK4, SUN2, SLC22A9, ZNRF4, ZNF683, PLA2G4E, MUC2, FSIP2, SORCS2, ADAD2, MYH14, SCRIB, MROH8, ATRAID, SLC22A14, HNRNPU, ALCAM, GTF2A1L, NDUFA9, EPHB2, TAS2R20, HAGHL, ISOC2, OBSL1, MEGF6, ANGPTL7, C2orf76, MOV10L1, ANKS6, NIN, RNF149, WDR44, TRIM60, NFIA, GCKR, HRC, MYOM3, KCTD18, KANK4, RO60, COL7A1, PRKCA, AKT3, FSCB, TFCP2L1, TMCO4, OR6Y1, COL16A1, IFI27, PKN2, PIK3C2G, CEP164, VPS13C, SEMA3C, TNFRSF11B, BNIP2, PTCH1, GNS, VNN1, AKT1, SLC12A5, DENND5A, TSPAN18, EPCAM, SEMA4A, GBX2, RAI1, BBS2, GANC, COG6, PCBP4, FLOT2, CNOT12, TADA1, DCP1B, SPPL2C, ADAT1, DACH1, TRIM65, CR1, TNC, AGRN, CATSPER4, EIF2S3, LMBRD2, RTL3, SMC4, GIMAP5, MCOLN1, ZXDC, NECTIN1, TBC1D5, TEX38, SLFNL1, PTPN14, EEF2, PELP1, MIA2, CDC42BPA, LRIT2, CAMKK2, F5, HEATR1, NSUN4, EXO1, CAMK2D, MAGI1, JMY, SMPD1, CAPN10, ATP6V1A, PTCHD1, TDRD10, PRKRA, TRAF7, ZNF536, OR10X1, NOTCH1, KCNN3, YIPF4, COL4A6, LCN15, ENPP7, NCSTN, RGSL1, MIB2, FBN3, LYST, LIMD2, TPSG1, B4GALT2, EZH1, CECR2, BABAM1, WNT2B, FIP1L1, BRAT1, RAB36, ITGA10, A2ML1, TRANK1, ABCC5, ZYG11B, EIF3G, PTGFRN, LAMB2, TRNT1, OR10R2, PRUNE2, TRAK1, STON1-GTF2A1L, TDRD5, ZNF787, RNF183, GLIS1, MYH1, PDE2A, THOC5, OLIG2, APBA3, PLA2G2D, SLFN14, BRCA1, TIGD7, LRRFIP2, PLK3, FAT1, SAMD11, FSTL1, ZBTB33, TTC14, BAIAP3, KCNH1, PSME4, SHANK3, APOL4, PLA2G4D, FMO1, XIRP1, C10orf71, PPM1F, NUP210, BLTP3A, TTC22, MIA3, TECPR2, FOXRED2, VLDLR, ZNF229, ARHGEF11, DLEU7, RPL19, TAS1R2, COL5A1, TRIP12, IARS1, CHD5, MEGF11, PIK3R3, CNDP1, DISC1, PTPRC, SYNGAP1, EVA1A, GTSE1, EPRS1, SHOC1, ATF7IP, TMEM208, TMEM190, KCNJ12, ITGAV, FCER1A, PAK4, ENTREP1, CD207, TOX, OR6F1, ATF6, ZNF141, OR14I1, FASTKD4, ZC3H6, UEVLD, ADCK5, RBMXL3, KIAA2012, MAP3K21, GPRIN2, UPF3B, TMIE, NDE1, ABCA3, DOK7, KNTC1, TMEM109, PALM3, PLA2R1, OTUD4, MRPL54, CRACDL, TOPBP1, COL17A1, FERMT1, MIER3, BEST4, FA2H, ADAMTS1, LMF2, TEX35, GUCY2C, SYT15, STK40, FAM114A1, RIPK2, SMTN, ING5, SP110, ZNF626, RIMS2, USP24, KLK5, ATP10B, PLCD1, OR4A16, ERO1B, MAP3K6, PADI2, TTLL8, RAPGEF3, EPB41L4A, TESC, TUBB1, SLC5A4, PCYOX1, PKNOX2, IMP4, EMC1, RDH10, PUM1, TPST2, SUPT16H, CERS4, KCNMB2, CLEC1B, CFAP65, CCR3, ZSCAN4, PRKCQ, PLXNA4, SLC25A18, TAS1R1, CCL18, YEATS2, MSH3, AK2, SF3B2, SLC7A11, SHROOM4, HCRTR1, ERCC6L2, ANKRD65, KCTD3, PSMD3, TSPAN4, AKAP9, TNFRSF14, DYRK4, ZFP69B, GPRIN3, DISP3, ZFP62, TIAM1, PGLYRP2, CAMK1G, CA3, COL1A1, ERCC8, LILRB4, MINDY4, TSHZ1, EBNA1BP2, TRMT11, BRWD3, MYO10, PLXND1, BNIPL, CRYGA, NUP88, CTBP2, SALL3, ZAN, KMO, C1QTNF6, IQSEC1, ARMH3, CLMN, BAIAP2L2, OPN4, RADIL, ZNF641, C1orf35, PPCS, PREP, PADI1, SFPQ, ITPRIP, WDR86, BPTF, TBCD, ERAS, ANKRD1, TMEM63A, HAPLN2, GARIN1A, SH3RF1, DMRT1, MLC1, MEX3C, COA7, PRMT6, IDO2, MCM5, FBXO42, MROH7, ERICH3, IQSEC3, SEH1L, LAMA3, OPRD1, TUBB4B, VRTN, CDCP2, KAZN, CSK, ACER1, RERE, PM20D1, SYNGR1, RGS7, SLF1, GFI1, CPXM2, ROBO1, RBP1, CNTN5, ANK2, HELZ2, CHST11, KLF4, ARSD, GGT5, LURAP1, TXNDC11, ZNF777, AKAP12, SELENOO, GSX2, GALNT15, PDE4DIP, NGF, OGG1, DYNLT5, EDA2R, ZNF471, CAPN9, SPTA1, CLEC17A, LRRC4B, KSR1, CHIA, FAM20C, ENAM, TPI1, ZFHX3, TSLIG3C, RHBG, HLA-DQB1, GOLM1, MYH6, PATJ, FHAD1, NFKBIZ, LRCH2, DDN, SMPDL3B, ARHGDIB, INPP5E, TXNDC5, GEN1, TMEM201, NOP9, AKR1E2, FLG2, DOP1B, HK3, CASZ1, DNAI4, SCYL1, IFI44L, SLC1A7, FES, RPGRIP1, CEACAM1, SACK1F, KRT4, NTAQ1, TTC13, CIMAP2, SVEP1, NID1, LAMB1, FAM133A, GRIN3B, PIK3CA, SMARCB1, COL18A1, OLFM2, THSD7A, ANGPT4, NFATC2IP, CLEC4C, FAM178B, WDSUB1, CSN1S1, HR, NWD1, PIGR, AP1S1, UPF1, C19orf18, PLSCR2, ASPM, TEP1, CNTN6, TIMELESS, CHRNA7, CTBS, ZNF395, RSPH3, TANC2, PLIN3, FRZB, MAD2L2, CCDC18, LEF1, VWA3A, CSMD2, ROS1, PCMT1, FCER2, GADD45B, ILDR1, MPHOSPH10, CRYBG2, POU4F2, MAPK11, PLIN4, WDR89, MKI67, EHMT1, DCAF15, PDHX, TENT5B, C1QTNF3, SACK1B, WNK1, ADAM23, STXBP2, YTHDC2, NSL1, GAP43, GSTM2, CRYBB3, CYP1B1, CACNA2D4, MAST2, HNF1A, TMEM278, CCDC50, GBGT1, POLR2A, BTBD10, SERINC2, SIM2, FIG4, VAV1, TMC2, MYH10, RINL, KDR, ELAVL2, SLC26A9, MCHR2, CENPL, ALDH4A1, C1orf174, PRMT8, ATP13A2, WFS1, FMN2, MTCH2, MAMDC4, CABP7, TOPORS, CNN2, EYA4, UBTF, CR2, URI1, FRMD6, EFCAB6, HOXB7, HADHA, PDCD10, TBXT, ITGB4, MEF2D, CACNA1S, ZNF469, CDH17, KNDC1, ARFGAP3, NPC1, CLEC2B, MSLN, WNT4, FBXW12, CHD4, PIEZO1, HAUS5, PLXNA2, FAM8A1, ANO7, NDST4, ZNF280C, TYRO3, CRACD, FRMPD4, B4GALT3, MICAL2, CLEC2D, FAM120C, HSPG2, ZNF514, CD48, CSRNP1, WBP2NL, PLEC, MMEL1, LUZP1, CMPK1, TCL1B, ZDHHC12, AOC3, ACBD3, GBP6, COLGALT1, PLA2G2C, HTR3A, ZNF473, RUNX3, ENC1, TMEM231, VAX2, SLC39A14, CAPN11, GREB1, AWAT2, KRT78, EXOSC10, SAMM50, LHX4, ITGAE, CD1E, PEAR1, WDFY3, CNTN4, SYN2, IL2RB, VIT, LEPR, ARRDC1, ANKLE1, LGALS8, EXOSC4, PIP5K1B, PCM1, ATXN3, LARGE1, APOL6, OR13G1, L2HGDH, MYH9, PTK7, SMC1B, TMEM119, FAM124B, ASPN, CEP85, PIK3R1, NIT2, KRT1, SPATA21, PTGES3L, PSAPL1, INSR, UBR4, PCDHGA3, PKHD1, EVPL, PCDH12, CELSR3, TMEM184A, PLEKHA6, ZNF681, MPRIP, FZD5, LCE1A, LCE4A, EFCAB13, ADAM29, EDC4, SERPINB9, PPP1R3A, TLR7, GFM1, B3GALNT2, PI4KB, CFH, FAM151A, ZNF559-ZNF177, ACACA, PPP2R5A, LRRN2, TP53BP2, PFKL, JAG2, TTF1, VWA5B1, AQP2, FBLN1, TSPO, MAVS, LYSMD3, RAPGEF4, PKDCC, TMF1, MLPH, CAB39, CEMIP, POU4F1, OBSCN, ATP7B, HLA-DQA1, MAP4, CFAP74, MMS22L, TRIM45, CARD10, VWCE, CAMTA1, HAGH, GTF2IRD1, MYLK, SLC12A2, PBXIP1, MUC17, PARP1, SLC4A8, WDR18, H2AZ2, ESPNL, ELOVL3, TACC2, HYCC1, MDN1, CSMD3, TTLL1, TTC27, RYBP, PALM2AKAP2, OR10Z1, ADAMTS18, SEC24A, MYO1F, ZCWPW2, IK, CENPE, SLC36A1, TTBK2, TNN, HUWE1, EPDR1, LRRC7, PRSS27, ARHGEF17, LINGO3, HDAC10, GALNT1, CREB3, OR10T2, GGH, OLFML2B, DAB1, ZBED4, ARID2, OR11H6, B4GALNT3, SNAPC4, SPATA1, C21orf58, DNAH12, CD6, FSTL5, LAPTM4B, CLCN6, RGL3, PLCH2, PASD1, TENM1, HMGCR, CSTF3, HIC2, REG1B, SLC66A1, SPTAN1, MBTD1, HELLS, SLITRK4, DDHD1, VASN, PLEKHN1, ART1, CTNNA2, ELOA, BMPR2, PSMB4, TRIM62, RIMS1, FAT2, TARBP1, SLC12A7, CAVIN3, NADK, MGP, OR2B11, NAT14, NEK10, HOGA1, CLCC1, XDH, TOGARAM2, CNTN2, TUBGCP6, TRIO, NEK8, KDM5C, EMC7, B3GNT6, DNAH11, FRMPD2, ZFR2, TBC1D13, ARHGAP35, TRIM24, PANK4, SCAPER, TFIP11, CIC, NAXE, MUC16, SLC2A10, AGT, CYP4B1, GLRX2, SOHLH1, N4BP2, WDR47, ATOSA, MAP3K1, KRT18, TRIM71, MLXIP, ADO, IQCK, EPPK1, LRP8, ZSCAN18, ADAMTS6, IL23R, BBS10, CLEC12A, XIRP2, OR11L1, PIGU, HOXB1, OR10A7, WDR3, SRXN1, MRTFA, PFKM, DNAH14, TLCD3A, RNF213, EYS, SLK, TLNRD1, PDZRN3, CCDC142, CAPN2, PABPC1, TNFRSF1A, GPR158, SUPT6H, FOXF1, KIF26A, GNRH2, CNOT10, PTGS1, TSPOAP1, ZSCAN1, CDV3, THOC2, GDF2, ATXN7L2, TAS2R50, TNS1, SCGB1C1, ADD3, MYSM1, TNFAIP3, SLC19A1, TAF1L, KIF21B, DPP6, PTGES2, FUBP1, LOXL2, OR5H2, GNG4, PEAK3, B4GALNT1, CEP85L, MELK, TMEM62, ADAM11, TIAM2, CHD1L, KIAA1614, BSN, IDUA, RNF207, H2BW2, PLEKHG6, NALF2, MYO16, ITK, POT1, SYPL1, MADCAM1, TLE5, ECHS1, HS1BP3, MIER1, TAS2R42, BAAT, ITPR2, NMU, TRIM58, SPINK5, RASSF7, OLFML2A, NF2, MIDEAS, LNP1, TLN2, PSD3, NAA15, CSF1, EPB41, CEP350, SGIP1, HEXD, HRNR, LRSAM1, MAP3K4, TAF5L, SKA3, VSIR, THOC1, FAABTP, SH2D5, DNHD1, BCORL1, MUC4, SYTL2, ZNF79, EPS15, SPATA3, DHDDS, KRT85, TMPRSS13, TGFBR2, ACAN, FGF6, CREBBP, IQCJ-SCHIP1, PCP4, TUSC1, SUCO, FOXM1, CIT, TGM5, STAT6, USP36, XYLB, DISP1, MCM8, CFAP57, ZBTB9, APOL5, EXOC3L1, KLHDC7A, ARHGAP30, MRPS30, USH2A, TEKTIP1, KIFC2, TTC9, HOOK2, DENND2B, MRRF, CLDN23, TATDN2, EP300, SUN1, NUP160, ANKRD24, ESPL1, MAGEF1, CDC42EP1, ADAM12, ELAPOR1, GPR75, LRRIQ3, FGL2, ESRRB, KCNIP4, AMPD1, CDHR2, HOMEZ, PTPDC1, SLC4A3, IGFN1, CCDC27, TYK2, CAPN7, TMEM245, OR52N1, SPATS2, PPP2R1B, HIVEP3, KIDINS220, OR2T4, MYBPH, GLI2, FAM135B, ZNF816, KIAA0232, ALMS1, R3HCC1L, SMO, NOVA1, COMMD2, PGM1, ASPRV1, PER3, COL22A1, ASPSCR1, FBXO7, APOBEC3H, MAN2B1, TTN, MTFP1, ZNF18, BMAL2, MNMIP1, RPS6KL1, C1orf159, SCARF2, SRSF4, ZNF660, KRT19, RBM14, NAPG, MYOM2, CEMIP2, MSGN1, GNPAT, BPIFC, MYO18B, MACF1, OR5AN1, ANKDD1A, PODXL, CPN1, COQ4, KCNC4, OR10J1, TRIOBP, RESP18, TECPR1, ZFP90, ALPK2, SYNE2, CHIT1, APOL3, ZCCHC14, ACTN2, ACSL1, HYAL4, VANGL1
